Paper: PMC7286451
Gene lists read by software from the paper's tables and supplementary files (Rummagene). Names were converted to human gene symbols, whatever the organism studied; row order is not kept.

Column: CAM4-9-3885-s004.doc-1-Genesymbol
Caption: radiotherapy, or other therapies (Detailed data of these BC patients are supplied in Table **S1**)  Table S1‐S3  Click here for additional data file
Genes (37): ATXN2, ZFAT, SNX27, KLHL25, KIF2C, IPO7, PTPN13, URI1, PATJ, NUFIP2, MACF1, CD163L1, ITGB6, MOCOS, DOCK1, VASP, SPECC1, UBAP2, IQGAP1, PSMA4, STX6, POM121, GRHL2, ACACA, RNF13, OPTN, RAPGEF5, COP1, MYO9B, SLC7A6, TIMM23, PRKAR1B, GDI2, OTULIN, LMTK2, FAM120A, ARHGEF4

Column: CAM4-9-3885-s004.doc-2-Genesymbol
Caption: radiotherapy, or other therapies (Detailed data of these BC patients are supplied in Table **S1**)  Table S1‐S3  Click here for additional data file
Genes (41): VPS13C, KCNN2, RCL1, RPN2, SOBP, MT-ND5, TRAPPC6B, LYPLAL1, MDGA1, LMTK2, ZFAND6, USP33, CACNA1C, ABCC4, ACER2, SSH2, ARHGAP10, BNC2, FAT3, MINDY3, PTPRA, ITGA7, ME2, EPB41L2, RHOBTB3, EEF1AKMT1, SPIDR, UTRN, ZNF292, ZBTB46, TRUB1, TGFBR3, PIGN, KLHL24, MKLN1, STK39, PHC3, TBC1D9B, IKZF1, DMD, LRBA
